Gene lists read by software from the paper's tables and supplementary files (Rummagene). Names were converted to human gene symbols, whatever the organism studied; row order is not kept.

Genes (19): RPS16 RPS27 RPS15 RPS24 RPS26 RPS13 RPS19 PSMD1 RPS21 RPS20 RPS5 RPS25 RPS23 HTR1E RPS18 RPS28 RPS29 FAU RPS17
Column: NIHMS2103163-supplement-Supplemental.docx-0-

Paper: PMC12368917
